Paper: PMC9165556
Source: Rummagene, which extracts columns of genes from supplementary tables. Genes are given as human symbols even where the study used another organism, and not in the table's order.

Column: izab318_suppl_supplementary_results.docx-0-Probe
Caption: Further data can be seen in the Supplementary Results, including the phenotype-NOD2 genotype correlation (**Supplementary Table 2**)  Click here for additional data file
Genes (17): IRAK4, CCL5, MAP3K7, BCL2, TYK2, CXCL1, GBP5, APP, CASP1, MAPK11, CCL2, CARD8, CASP5, CXCL2, TRAF3, STAT1, TRAF5
